Paper: PMC11940070
Source: Rummagene, which extracts columns of genes from supplementary tables. Genes are given as human symbols even where the study used another organism, and not in the table's order.

Column: biomedicines-13-00734.nxml-Table_2-TRPC_Isoform
Genes (6): TRPC1 TRPC3 TRPC4 TRPC5 TRPC6 TRPC7
